Paper: PMC9191230
Source: Rummagene, which extracts columns of genes from supplementary tables. Genes are given as human symbols even where the study used another organism, and not in the table's order.

Column: ijpr-21-1-123820.nxml--Protein_Name
Caption: work, but interestingly, most of these genes play a role in the cell cycle (**Table 1**)  Role and Function of PGV-1 and Piperine Target ProteinsAURKBPLK1CDK1AURKACDC7QPCTSLC6A9TOP2AKIF11CHEK1
Genes (10): AURKA, AURKB, CDC7, CDK1, CHEK1, KIF11, PLK1, QPCT, SLC6A9, TOP2A
